Source: Rummagene, which extracts columns of genes from supplementary tables. Genes are given as human symbols even where the study used another organism, and not in the table's order.

Genes (141): DYNLT4, UNC5B, MMP24-AS1-EDEM2, TRIB3, RND1, ATF3, SDF2L1, TSLP, DNAJB9, CSTA, ADGRF4, C2CD4B, ICAM1, SLC12A8, CSF3, PTGS2, C2CD4A, DEPP1, LGR6, MMP9, RELB, BCL2A1, FBXW10, EFCAB10, TIMP4, KDM7A, ARHGAP36, ISG20, CCDC188, EGR1, OSCAR, BBC3, GDF15, INHBE, TCN2, TM6SF1, TRPC6, LIF, WIPI1, POSTN, VNN1, ADM2, BIRC3, COXFA4L2, PTHLH, XBP1, CDH15, GJB2, SLC28A3, MYH14, NDRG1, MKX, BHLHE40, CH25H, PAX8, MYCT1, CHAC1, IL1B, CSF2RA, HCLS1, KRT15, MMP3, LAMB3, AKR1C1, IL32, MMP10, ZP1, ANGPTL4, KLHDC7B, SERHL2, SESN2, ZNF385C, CTH, CSF2, CIMAP1B, CD33, IRAK2, ARG2, SERPIND1, CXCL3, HSPA5, TSGA10IP, DDIT3, PRSS16, TAS2R31, FEV, ALDH1A1, SCUBE1, LRRC75B, TNFRSF9, TM4SF19, CLDN16, PCK2, ENPEP, CXCL8, CLCN1, PCDH12, TCF21, MEI1, RAB39B, IL21R, TCP11L2, BLACAT1, SERPINB2, NRCAM, CALCB, IL1A, UCN2, NECAB2, CCL2, CAPN6, B3GALT4, CD93, SV2B, SERTM2, SERPINA3, CDKN1A, AREG, CCL7, ADRA1A, MMP1, STC1, SLC7A3, ZNF233, ROBO4, RASSF4, FGF19, DDIT4, BHLHA15, CSF1R, CYTH4, MMP28, LXN, TNFRSF11B, TREM1, SLC6A9, CCRL2, ASNS, EEF1AKMT4-ECE2, HERPUD1, KLRC2
Column: 41698_2022_344_MOESM2_ESM.xlsx-Top_200_DEGs-Top_200_upregulated_genes_CNTNAP4_KO_Vs_VC
Caption: Dataset 1

Genes (174): ADCK1, AVEN, H2BK1, SEC14L1, EHHADH, CPNE1, WNT7A, TCFL5, SPOCK1, HYDIN, PODXL, AFAP1, ZMAT1, EEF1A2, NCBP2, PABPC1, CPS1, PPP1R13B, TXNDC12, RAB2A, PDP1, DNAJC5, NIPAL2, FGF18, EDIL3, KLC1, VAPB, TGFBR1, SBF2, BST1, ZNF185, TPD52L2, PDRG1, MESP1, PRPF6, ZC3HAV1L, IARS2, ESX1, TINAGL1, OAT, NIPSNAP2, DOCK2, ARFGEF1, CCNL2, CSTF1, RALGAPB, TUB, RDH11, PEA15, ZYG11B, MORC4, ANO2, NCOA6, TSPYL5, NPTX1, EPB41L1, CLSTN2, RNF216, CYTH3, DDAH1, LCLAT1, COMMD7, EIF2AK1, FAM91A1, VIRMA, PLCXD2, EEF2K, LDHA, ZBTB10, CBX5, PALS2, MYO1E, VTI1B, DDX27, RPL7, STAU1, DHTKD1, ANKRD46, SERTAD2, CHD6, APEX1, ZNF706, MBLAC2, NSMCE2, OXR1, CD24, LSM14B, EGFR, COL4A6, EPB41L3, GNA12, ENY2, RPL30, RIMKLA, FOXA1, LPCAT2, RAB3C, PPP2R5C, CCT6A, S1PR1, DENND10, RAB22A, PIGX, PLEKHA8, CABLES2, CALCA, PSPH, PFDN4, LOC102724250, PABPC4, UTP14A, FRZB, HTATIP2, RPS2, RPL8, OLIG1, BMP2K, GALNT3, ANGEL1, CHPT1, GPSM2, AGO2, RPS27L, ZNF623, RP2, PDLIM5, MATN2, LANCL2, RPL3L, LONRF1, CDKN3, STMN3, RPS18, RTF2, MRPS17, ASAP1, PTPRM, SORT1, COL5A1, ZNF713, ANO1, GID8, SESN3, ISCA2, THBS4, ARFGEF2, NT5E, LINGO2, ARHGEF28, KRT81, MICA, C14orf119, ZBTB18, CDH4, GNG4, DSP, CHRAC1, TLCD4, GALM, MATN1, CHCHD2, SETD3, ZNF763, TAGLN, TMEM220, LSM5, GCSH, SCRN1, DLG1, ARL4D, VPS8, ADRB2, GGCT, MNAT1
Column: 41698_2022_344_MOESM2_ESM.xlsx-Top_200_DEGs-Top_200_downregulated_genes_CNTNAP4_KO_Vs_VC
Caption: Dataset 1

Paper: PMC9813000
